Paper: PMC11104598
Source: Rummagene, which extracts columns of genes from supplementary tables. Genes are given as human symbols even where the study used another organism, and not in the table's order.

Column: pbio.3002550.s012.xlsx-HL435_all_genes-index; pbio.3002550.s012.xlsx-HL435_all_genes-gene; pbio.3002550.s012.xlsx-HL435_sgrna_summary-Gene
Genes (980): AAMP ABTB1 ABTB2 ABTB3 AHCTF1 AHI1 AHR AIRE AMBRA1 AMFR ANAPC1 ANAPC10 ANAPC11 ANAPC13 ANAPC2 ANAPC4 ANAPC5 ANAPC7 ANKFY1 APAF1 AREL1 ARIH1 ARIH2 ARK2C ARMC5 ARNT ARPC1A ARPC1B ASB1 ASB10 ASB11 ASB12 ASB13 ASB14 ASB15 ASB16 ASB17 ASB18 ASB2 ASB3 ASB4 ASB5 ASB6 ASB7 ASB8 ASB9 ATG10 ATG16L1 ATG16L2 ATG3 ATG5 ATG7 ATRX AURKA BACH1 BACH2 BARD1 BAZ1A BAZ1B BCL6 BCL6B BFAR BIRC2 BIRC3 BIRC6 BIRC7 BOP1 BPTF BRAP BRCA1 BRWD1 BRWD3 BTBD1 BTBD10 BTBD17 BTBD18 BTBD19 BTBD2 BTBD3 BTBD6 BTBD7 BTBD8 BTBD9 BTRC BUB3 C10orf90 C17orf78 CADPS2 CBL CBLB CBLC CBLL1 CBLL2 CBX4 CCIN CCNB1IP1 CCNF CCRL2 CDC16 CDC20 CDC20B CDC23 CDC26 CDC27 CDC34 CDC40 CDCA3 CFAP251 CHAF1B CHD3 CHD4 CHD5 CHFR CIAO1 CISH CNOT4 COMMD3-BMI1 COP1 COPA COPB2 CORO1A CORO1B CORO1C CORO2A CORO2B CORO6 CORO7 CORO7-PAM16 CPNE1 CPSF1 CRBN CREBBP CUL1 CUL2 CUL3 CUL4A CUL4B CUL5 CUL7 CUL9 DAW1 DCAF10 DCAF11 DCAF12 DCAF12L1 DCAF12L2 DCAF13 DCAF15 DCAF16 DCAF17 DCAF4 DCAF4L2 DCAF5 DCAF6 DCAF7 DCAF8 DCAF8L1 DCAF8L2 DCUN1D1 DCUN1D2 DCUN1D3 DCUN1D5 DDB1 DDB2 DENND3 DIDO1 DMWD DMXL1 DMXL2 DNAAF10 DNAI1 DNAI2 DNAI3 DNAI4 DPF1 DPF2 DPF3 DPH7 DTL DTX1 DTX2 DTX3 DTX3L DTX4 DYNC1I1 DYNC1I2 DYNC2I1 DYNC2I2 DZIP3 E4F1 ECT2L EED EFCAB8 EIF3I EIPR1 ELOA ELOB ELOC ELP2 EML1 EML2 EML3 EML4 EML5 EML6 ENC1 EP300 ERCC8 FAM53C FANCL FBH1 FBXL12 FBXL13 FBXL14 FBXL15 FBXL16 FBXL17 FBXL18 FBXL19 FBXL2 FBXL20 FBXL3 FBXL4 FBXL5 FBXL6 FBXL7 FBXL8 FBXO10 FBXO11 FBXO15 FBXO16 FBXO17 FBXO2 FBXO21 FBXO22 FBXO24 FBXO25 FBXO27 FBXO28 FBXO3 FBXO30 FBXO31 FBXO32 FBXO33 FBXO34 FBXO36 FBXO38 FBXO4 FBXO40 FBXO41 FBXO42 FBXO44 FBXO45 FBXO46 FBXO48 FBXO5 FBXO6 FBXO7 FBXO8 FBXO9 FBXW10 FBXW10B FBXW11 FBXW2 FBXW4 FBXW5 FBXW7 FBXW8 FBXW9 FEM1B FEM1C FUS FYCO1 FZR1 G2E3 GAN GEMIN5 GMCL1 GNB1 GNB1L GNB2 GNB3 GNB4 GNB5 GPR75-ASB3 GRWD1 GTF2H2 GTF2H2C GTF3C1 GTF3C2 GZF1 HACE1 HDAC4 HECTD1 HECTD2 HECTD3 HECTD4 HECW1 HECW2 HERC1 HERC3 HERC4 HERC5 HERC6 HIC1 HIC2 HIRA HLTF HOXB4 HUWE1 IBTK IFT122 IFT172 IFT80 ING2 ING3 ING4 ING5 INTS12 IRF2BP1 IRF2BPL ITCH IVNS1ABP KAT2B KAT6A KATNB1 KBTBD11 KBTBD12 KBTBD13 KBTBD2 KBTBD3 KBTBD4 KBTBD6 KBTBD7 KBTBD8 KCMF1 KCNA1 KCNA10 KCNA2 KCNA3 KCNA4 KCNA5 KCNA6 KCNA7 KCNB1 KCNB2 KCNC1 KCNC2 KCNC3 KCNC4 KCND1 KCND2 KCND3 KCNG1 KCNG3 KCNRG KCNS1 KCNS2 KCNS3 KCNV1 KCTD1 KCTD10 KCTD11 KCTD12 KCTD13 KCTD14 KCTD15 KCTD16 KCTD17 KCTD2 KCTD20 KCTD21 KCTD3 KCTD4 KCTD5 KCTD6 KCTD7 KCTD8 KCTD9 KDM2A KDM2B KDM5A KDM5B KDM5C KDM5D KEAP1 KIF21A KIF21B KLHL1 KLHL10 KLHL11 KLHL12 KLHL13 KLHL14 KLHL15 KLHL17 KLHL18 KLHL2 KLHL20 KLHL21 KLHL22 KLHL23 KLHL24 KLHL25 KLHL26 KLHL27 KLHL28 KLHL29 KLHL3 KLHL30 KLHL31 KLHL32 KLHL33 KLHL34 KLHL35 KLHL36 KLHL38 KLHL4 KLHL40 KLHL41 KLHL42 KLHL5 KLHL6 KLHL7 KLHL8 KLHL9 KMT2A KMT2B KMT2C KMT2D LDB2 LGALS3BP LLGL1 LLGL2 LNX1 LONRF1 LONRF2 LONRF3 LRR1 LRRC41 LRSAM1 LRWD1 LTN1 LYST LZTR1 MALT1 MAP3K1 MAPKBP1 MDM2 MDM4 MED16 MED8 MGRN1 MIB1 MIB2 MID1 MID2 MIOS MKRN1 MLST8 MNAT1 MSL2 MTF2 MUL1 MYCBP2 MYLIP MYNN NACC1 NACC2 NAE1 NBEA NBEAL1 NBEAL2 NEDD1 NEDD4 NEDD4L NEURL1B NEURL2 NFX1 NHLRC1 NLE1 NOL10 NOSIP NSD1 NSD2 NSD3 NSMAF NSMCE1 NSMCE2 NUP37 NUP43 NUP62 NWD1 ODAD2 OSTM1 OTUD7A OTUD7B PAAF1 PAFAH1B1 PAK1IP1 PATZ1 PCGF1 PCGF2 PDLIM2 PDZRN3 PDZRN4 PEDS1-UBE2V1 PELI1 PELI2 PELI3 PEX10 PEX12 PEX2 PEX7 PHF1 PHF10 PHF14 PHF2 PHF21A PHF8 PHIP PHRF1 PIAS1 PIAS2 PIAS3 PIAS4 PIK3R4 PJA1 PJA2 PLRG1 PML POC1A POC1B PPARA PPARG PPIL2 PPP2R2A PPP2R2B PPP2R2C PPP2R2D PPWD1 PREB PRKN PRPF19 PRPF4 PWP1 PWP2 RAB40A RAB40AL RAB40B RAB40C RABGEF1 RAD18 RAE1 RAG1 RANBP2 RASD2 RBBP4 RBBP5 RBBP6 RBBP7 RBCK1 RBX1 RC3H1 RC3H2 RCBTB1 RCBTB2 RCHY1 RFFL RFPL4A RFPL4B RFWD3 RHOBTB1 RHOBTB2 RHOBTB3 RICTOR RING1 RLIM RMND5A RNF10 RNF103 RNF11 RNF111 RNF113A RNF113B RNF114 RNF115 RNF121 RNF122 RNF123 RNF125 RNF126 RNF128 RNF13 RNF130 RNF133 RNF135 RNF138 RNF139 RNF14 RNF141 RNF144A RNF144B RNF145 RNF146 RNF148 RNF149 RNF150 RNF151 RNF152 RNF157 RNF167 RNF170 RNF175 RNF180 RNF181 RNF182 RNF185 RNF186 RNF187 RNF19A RNF19B RNF2 RNF20 RNF208 RNF212 RNF213 RNF215 RNF216 RNF217 RNF220 RNF222 RNF223 RNF24 RNF25 RNF26 RNF31 RNF32 RNF34 RNF38 RNF39 RNF4 RNF40 RNF41 RNF43 RNF44 RNF5 RNF6 RNF7 RNF8 RNFT1 RNFT2 RPTOR RRP9 RSPRY1 RWDD3 SAE1 SART1 SCAF11 SCAP SEC13 SEC31A SEC31B SEH1L SETMAR SF3B3 SH3RF1 SH3RF2 SH3RF3 SHKBP1 SHPRH SIAH1 SIAH2 SKIC8 SKP1 SKP2 SLX4 SMU1 SMURF1 SMURF2 SNRNP40 SOCS1 SOCS2 SOCS3 SOCS4 SOCS5 SOCS6 SOCS7 SPAG16 SPOP SPOPL SPSB1 SPSB2 SPSB3 SPSB4 SRM SSR3 STC1 STRAP STRN STRN3 STRN4 STUB1 STXBP5 STXBP5L SYVN1 TAF3 TAF5L TBC1D31 TBL1X TBL1XR1 TBL1Y TBL2 TBL3 TEP1 THOC3 THOC6 TLE1 TLE2 TLE3 TLE4 TLE6 TMEM129 TMEM183A TMF1 TNFAIP1 TNFAIP3 TOPORS TRAF2 TRAF3 TRAF3IP2 TRAF4 TRAF5 TRAF6 TRAF7 TRAIP TRIM10 TRIM11 TRIM13 TRIM15 TRIM16 TRIM17 TRIM2 TRIM21 TRIM22 TRIM23 TRIM24 TRIM25 TRIM26 TRIM27 TRIM28 TRIM3 TRIM31 TRIM32 TRIM33 TRIM35 TRIM36 TRIM37 TRIM38 TRIM39 TRIM4 TRIM40 TRIM41 TRIM43 TRIM45 TRIM46 TRIM47 TRIM5 TRIM50 TRIM51 TRIM52 TRIM54 TRIM55 TRIM56 TRIM58 TRIM59 TRIM6 TRIM6-TRIM34 TRIM60 TRIM61 TRIM62 TRIM63 TRIM65 TRIM66 TRIM68 TRIM69 TRIM7 TRIM71 TRIM72 TRIM73 TRIM74 TRIM8 TRIM9 TRIML1 TRIP12 TRPC4AP TSG101 TTC3 TULP4 UBA1 UBA2 UBA3 UBA5 UBA6 UBA7 UBE2A UBE2B UBE2C UBE2D1 UBE2D2 UBE2D3 UBE2D4 UBE2E1 UBE2E2 UBE2E3 UBE2F UBE2G1 UBE2G2 UBE2H UBE2I UBE2J1 UBE2J2 UBE2L3 UBE2L6 UBE2M UBE2N UBE2NL UBE2O UBE2Q1 UBE2Q2 UBE2R2 UBE2S UBE2T UBE2U UBE2V1 UBE2V2 UBE2W UBE2Z UBE3A UBE3B UBE3C UBE3D UBE4A UBE4B UBOX5 UBR1 UBR2 UBR4 UBR5 UCHL1 UFC1 UFL1 UHRF1 UHRF2 UPF1 UTP15 UTP18 VHL VPS18 VPS41 WDFY1 WDFY2 WDFY3 WDFY4 WDHD1 WDR1 WDR11 WDR12 WDR13 WDR17 WDR18 WDR20 WDR24 WDR25 WDR26 WDR27 WDR3 WDR31 WDR33 WDR36 WDR37 WDR38 WDR4 WDR41 WDR43 WDR44 WDR45 WDR45B WDR47 WDR49 WDR5 WDR53 WDR54 WDR55 WDR59 WDR5B WDR6 WDR62 WDR64 WDR7 WDR70 WDR72 WDR74 WDR75 WDR76 WDR77 WDR81 WDR82 WDR83 WDR86 WDR87 WDR88 WDR89 WDR90 WDR91 WDSUB1 WDTC1 WIPI2 WRAP53 WRAP73 WSB1 WSB2 WWP1 WWP2 XIAP ZBTB1 ZBTB10 ZBTB11 ZBTB14 ZBTB16 ZBTB17 ZBTB18 ZBTB2 ZBTB20 ZBTB21 ZBTB22 ZBTB24 ZBTB25 ZBTB26 ZBTB3 ZBTB32 ZBTB33 ZBTB34 ZBTB35 ZBTB37 ZBTB38 ZBTB39 ZBTB4 ZBTB40 ZBTB41 ZBTB42 ZBTB43 ZBTB44 ZBTB45 ZBTB46 ZBTB47 ZBTB48 ZBTB49 ZBTB5 ZBTB6 ZBTB7A ZBTB7B ZBTB7C ZBTB8A ZBTB8B ZBTB9 ZC3HC1 ZFAND3 ZFAND4 ZFAND5 ZFAND6 ZFP91 ZMIZ1 ZMIZ2 ZNF106 ZNRF1 ZNRF2 ZNRF3 ZNRF4 ZSWIM2

Column: pbio.3002550.s012.xlsx-DMSO_all_genes-index; pbio.3002550.s012.xlsx-DMSO_all_genes-gene
Genes (991): AAMP ABTB1 ABTB2 ABTB3 AHCTF1 AHI1 AHR AIRE AMBRA1 AMFR ANAPC1 ANAPC10 ANAPC11 ANAPC13 ANAPC2 ANAPC4 ANAPC5 ANAPC7 ANKFY1 APAF1 AREL1 ARIH1 ARIH2 ARK2C ARMC5 ARNT ARPC1A ARPC1B ASB1 ASB10 ASB11 ASB12 ASB13 ASB14 ASB15 ASB16 ASB17 ASB18 ASB2 ASB3 ASB4 ASB5 ASB6 ASB7 ASB8 ASB9 ATG10 ATG16L1 ATG16L2 ATG3 ATG5 ATG7 ATRX AURKA BACH1 BACH2 BARD1 BAZ1A BAZ1B BCL6 BCL6B BFAR BIRC2 BIRC3 BIRC6 BIRC7 BOP1 BPTF BRAP BRCA1 BRWD1 BRWD3 BTBD1 BTBD10 BTBD17 BTBD18 BTBD19 BTBD2 BTBD3 BTBD6 BTBD7 BTBD8 BTBD9 BTRC BUB3 C10orf90 C17orf78 CADPS2 CBL CBLB CBLC CBLL1 CBLL2 CBX4 CCIN CCNB1IP1 CCNF CCRL2 CDC16 CDC20 CDC20B CDC23 CDC26 CDC27 CDC34 CDC40 CDCA3 CFAP251 CHAF1B CHD3 CHD4 CHD5 CHFR CIAO1 CISH CNOT4 COMMD3-BMI1 COP1 COPA COPB2 CORO1A CORO1B CORO1C CORO2A CORO2B CORO6 CORO7 CORO7-PAM16 CPNE1 CPSF1 CRBN CREBBP CUL1 CUL2 CUL3 CUL4A CUL4B CUL5 CUL7 CUL9 DAW1 DCAF10 DCAF11 DCAF12 DCAF12L1 DCAF12L2 DCAF13 DCAF15 DCAF16 DCAF17 DCAF4 DCAF4L2 DCAF5 DCAF6 DCAF7 DCAF8 DCAF8L1 DCAF8L2 DCUN1D1 DCUN1D2 DCUN1D3 DCUN1D5 DDB1 DDB2 DENND3 DIDO1 DMWD DMXL1 DMXL2 DNAAF10 DNAI1 DNAI2 DNAI3 DNAI4 DPF1 DPF2 DPF3 DPH7 DTL DTX1 DTX2 DTX3 DTX3L DTX4 DYNC1I1 DYNC1I2 DYNC2I1 DYNC2I2 DZIP3 E4F1 ECT2L EED EFCAB8 EIF3I EIPR1 ELOA ELOB ELOC ELP2 EML1 EML2 EML3 EML4 EML5 EML6 ENC1 EP300 ERCC8 FAM53C FANCL FBH1 FBXL12 FBXL13 FBXL14 FBXL15 FBXL16 FBXL17 FBXL18 FBXL19 FBXL2 FBXL20 FBXL3 FBXL4 FBXL5 FBXL6 FBXL7 FBXL8 FBXO10 FBXO11 FBXO15 FBXO16 FBXO17 FBXO2 FBXO21 FBXO22 FBXO24 FBXO25 FBXO27 FBXO28 FBXO3 FBXO30 FBXO31 FBXO32 FBXO33 FBXO34 FBXO36 FBXO38 FBXO4 FBXO40 FBXO41 FBXO42 FBXO44 FBXO45 FBXO46 FBXO48 FBXO5 FBXO6 FBXO7 FBXO8 FBXO9 FBXW10 FBXW10B FBXW11 FBXW2 FBXW4 FBXW5 FBXW7 FBXW8 FBXW9 FEM1B FEM1C FUS FYCO1 FZR1 G2E3 GAN GEMIN5 GMCL1 GNB1 GNB1L GNB2 GNB3 GNB4 GNB5 GPR75-ASB3 GRWD1 GTF2H2 GTF2H2C GTF3C1 GTF3C2 GZF1 HACE1 HDAC4 HECTD1 HECTD2 HECTD3 HECTD4 HECW1 HECW2 HERC1 HERC3 HERC4 HERC5 HERC6 HIC1 HIC2 HIRA HLTF HOXB4 HUWE1 IBTK IFT122 IFT172 IFT80 ING2 ING3 ING4 ING5 INTS12 IRF2BP1 IRF2BPL ITCH IVNS1ABP KAT2B KAT6A KATNB1 KBTBD11 KBTBD12 KBTBD13 KBTBD2 KBTBD3 KBTBD4 KBTBD6 KBTBD7 KBTBD8 KCMF1 KCNA1 KCNA10 KCNA2 KCNA3 KCNA4 KCNA5 KCNA6 KCNA7 KCNB1 KCNB2 KCNC1 KCNC2 KCNC3 KCNC4 KCND1 KCND2 KCND3 KCNG1 KCNG3 KCNRG KCNS1 KCNS2 KCNS3 KCNV1 KCTD1 KCTD10 KCTD11 KCTD12 KCTD13 KCTD14 KCTD15 KCTD16 KCTD17 KCTD2 KCTD20 KCTD21 KCTD3 KCTD4 KCTD5 KCTD6 KCTD7 KCTD8 KCTD9 KDM2A KDM2B KDM5A KDM5B KDM5C KDM5D KEAP1 KIF21A KIF21B KLHL1 KLHL10 KLHL11 KLHL12 KLHL13 KLHL14 KLHL15 KLHL17 KLHL18 KLHL2 KLHL20 KLHL21 KLHL22 KLHL23 KLHL24 KLHL25 KLHL26 KLHL27 KLHL28 KLHL29 KLHL3 KLHL30 KLHL31 KLHL32 KLHL33 KLHL34 KLHL35 KLHL36 KLHL38 KLHL4 KLHL40 KLHL41 KLHL42 KLHL5 KLHL6 KLHL7 KLHL8 KLHL9 KMT2A KMT2B KMT2C KMT2D LDB2 LGALS3BP LLGL1 LLGL2 LNX1 LONRF1 LONRF2 LONRF3 LRR1 LRRC41 LRSAM1 LRWD1 LTN1 LYST LZTR1 MALT1 MAP3K1 MAPKBP1 MARCHF1 MARCHF10 MARCHF11 MARCHF2 MARCHF3 MARCHF4 MARCHF5 MARCHF6 MARCHF7 MARCHF8 MARCHF9 MDM2 MDM4 MED16 MED8 MGRN1 MIB1 MIB2 MID1 MID2 MIOS MKRN1 MLST8 MNAT1 MSL2 MTF2 MUL1 MYCBP2 MYLIP MYNN NACC1 NACC2 NAE1 NBEA NBEAL1 NBEAL2 NEDD1 NEDD4 NEDD4L NEURL1B NEURL2 NFX1 NHLRC1 NLE1 NOL10 NOSIP NSD1 NSD2 NSD3 NSMAF NSMCE1 NSMCE2 NUP37 NUP43 NUP62 NWD1 ODAD2 OSTM1 OTUD7A OTUD7B PAAF1 PAFAH1B1 PAK1IP1 PATZ1 PCGF1 PCGF2 PDLIM2 PDZRN3 PDZRN4 PEDS1-UBE2V1 PELI1 PELI2 PELI3 PEX10 PEX12 PEX2 PEX7 PHF1 PHF10 PHF14 PHF2 PHF21A PHF8 PHIP PHRF1 PIAS1 PIAS2 PIAS3 PIAS4 PIK3R4 PJA1 PJA2 PLRG1 PML POC1A POC1B PPARA PPARG PPIL2 PPP2R2A PPP2R2B PPP2R2C PPP2R2D PPWD1 PREB PRKN PRPF19 PRPF4 PWP1 PWP2 RAB40A RAB40AL RAB40B RAB40C RABGEF1 RAD18 RAE1 RAG1 RANBP2 RASD2 RBBP4 RBBP5 RBBP6 RBBP7 RBCK1 RBX1 RC3H1 RC3H2 RCBTB1 RCBTB2 RCHY1 RFFL RFPL4A RFPL4B RFWD3 RHOBTB1 RHOBTB2 RHOBTB3 RICTOR RING1 RLIM RMND5A RNF10 RNF103 RNF11 RNF111 RNF113A RNF113B RNF114 RNF115 RNF121 RNF122 RNF123 RNF125 RNF126 RNF128 RNF13 RNF130 RNF133 RNF135 RNF138 RNF139 RNF14 RNF141 RNF144A RNF144B RNF145 RNF146 RNF148 RNF149 RNF150 RNF151 RNF152 RNF157 RNF167 RNF170 RNF175 RNF180 RNF181 RNF182 RNF185 RNF186 RNF187 RNF19A RNF19B RNF2 RNF20 RNF208 RNF212 RNF213 RNF215 RNF216 RNF217 RNF220 RNF222 RNF223 RNF24 RNF25 RNF26 RNF31 RNF32 RNF34 RNF38 RNF39 RNF4 RNF40 RNF41 RNF43 RNF44 RNF5 RNF6 RNF7 RNF8 RNFT1 RNFT2 RPTOR RRP9 RSPRY1 RWDD3 SAE1 SART1 SCAF11 SCAP SEC13 SEC31A SEC31B SEH1L SETMAR SF3B3 SH3RF1 SH3RF2 SH3RF3 SHKBP1 SHPRH SIAH1 SIAH2 SKIC8 SKP1 SKP2 SLX4 SMU1 SMURF1 SMURF2 SNRNP40 SOCS1 SOCS2 SOCS3 SOCS4 SOCS5 SOCS6 SOCS7 SPAG16 SPOP SPOPL SPSB1 SPSB2 SPSB3 SPSB4 SRM SSR3 STC1 STRAP STRN STRN3 STRN4 STUB1 STXBP5 STXBP5L SYVN1 TAF3 TAF5L TBC1D31 TBL1X TBL1XR1 TBL1Y TBL2 TBL3 TEP1 THOC3 THOC6 TLE1 TLE2 TLE3 TLE4 TLE6 TMEM129 TMEM183A TMF1 TNFAIP1 TNFAIP3 TOPORS TRAF2 TRAF3 TRAF3IP2 TRAF4 TRAF5 TRAF6 TRAF7 TRAIP TRIM10 TRIM11 TRIM13 TRIM15 TRIM16 TRIM17 TRIM2 TRIM21 TRIM22 TRIM23 TRIM24 TRIM25 TRIM26 TRIM27 TRIM28 TRIM3 TRIM31 TRIM32 TRIM33 TRIM35 TRIM36 TRIM37 TRIM38 TRIM39 TRIM4 TRIM40 TRIM41 TRIM43 TRIM45 TRIM46 TRIM47 TRIM5 TRIM50 TRIM51 TRIM52 TRIM54 TRIM55 TRIM56 TRIM58 TRIM59 TRIM6 TRIM6-TRIM34 TRIM60 TRIM61 TRIM62 TRIM63 TRIM65 TRIM66 TRIM68 TRIM69 TRIM7 TRIM71 TRIM72 TRIM73 TRIM74 TRIM8 TRIM9 TRIML1 TRIP12 TRPC4AP TSG101 TTC3 TULP4 UBA1 UBA2 UBA3 UBA5 UBA6 UBA7 UBE2A UBE2B UBE2C UBE2D1 UBE2D2 UBE2D3 UBE2D4 UBE2E1 UBE2E2 UBE2E3 UBE2F UBE2G1 UBE2G2 UBE2H UBE2I UBE2J1 UBE2J2 UBE2L3 UBE2L6 UBE2M UBE2N UBE2NL UBE2O UBE2Q1 UBE2Q2 UBE2R2 UBE2S UBE2T UBE2U UBE2V1 UBE2V2 UBE2W UBE2Z UBE3A UBE3B UBE3C UBE3D UBE4A UBE4B UBOX5 UBR1 UBR2 UBR4 UBR5 UCHL1 UFC1 UFL1 UHRF1 UHRF2 UPF1 UTP15 UTP18 VHL VPS18 VPS41 WDFY1 WDFY2 WDFY3 WDFY4 WDHD1 WDR1 WDR11 WDR12 WDR13 WDR17 WDR18 WDR20 WDR24 WDR25 WDR26 WDR27 WDR3 WDR31 WDR33 WDR36 WDR37 WDR38 WDR4 WDR41 WDR43 WDR44 WDR45 WDR45B WDR47 WDR49 WDR5 WDR53 WDR54 WDR55 WDR59 WDR5B WDR6 WDR62 WDR64 WDR7 WDR70 WDR72 WDR74 WDR75 WDR76 WDR77 WDR81 WDR82 WDR83 WDR86 WDR87 WDR88 WDR89 WDR90 WDR91 WDSUB1 WDTC1 WIPI2 WRAP53 WRAP73 WSB1 WSB2 WWP1 WWP2 XIAP ZBTB1 ZBTB10 ZBTB11 ZBTB14 ZBTB16 ZBTB17 ZBTB18 ZBTB2 ZBTB20 ZBTB21 ZBTB22 ZBTB24 ZBTB25 ZBTB26 ZBTB3 ZBTB32 ZBTB33 ZBTB34 ZBTB35 ZBTB37 ZBTB38 ZBTB39 ZBTB4 ZBTB40 ZBTB41 ZBTB42 ZBTB43 ZBTB44 ZBTB45 ZBTB46 ZBTB47 ZBTB48 ZBTB49 ZBTB5 ZBTB6 ZBTB7A ZBTB7B ZBTB7C ZBTB8A ZBTB8B ZBTB9 ZC3HC1 ZFAND3 ZFAND4 ZFAND5 ZFAND6 ZFP91 ZMIZ1 ZMIZ2 ZNF106 ZNRF1 ZNRF2 ZNRF3 ZNRF4 ZSWIM2

Column: pbio.3002550.s012.xlsx-DMSO_sgrna_summary-Gene
Genes (989): AAMP ABTB1 ABTB2 ABTB3 AHCTF1 AHI1 AHR AIRE AMBRA1 AMFR ANAPC1 ANAPC10 ANAPC11 ANAPC13 ANAPC2 ANAPC4 ANAPC5 ANAPC7 ANKFY1 APAF1 AREL1 ARIH1 ARIH2 ARK2C ARMC5 ARNT ARPC1A ARPC1B ASB1 ASB10 ASB11 ASB12 ASB13 ASB14 ASB15 ASB16 ASB17 ASB18 ASB2 ASB3 ASB4 ASB5 ASB6 ASB7 ASB8 ASB9 ATG10 ATG16L1 ATG16L2 ATG3 ATG5 ATG7 ATRX AURKA BACH1 BACH2 BARD1 BAZ1A BAZ1B BCL6 BCL6B BFAR BIRC2 BIRC3 BIRC6 BIRC7 BOP1 BPTF BRAP BRCA1 BRWD1 BRWD3 BTBD1 BTBD10 BTBD17 BTBD18 BTBD19 BTBD2 BTBD3 BTBD6 BTBD7 BTBD8 BTBD9 BTRC BUB3 C10orf90 C17orf78 CADPS2 CBL CBLB CBLC CBLL1 CBLL2 CBX4 CCIN CCNB1IP1 CCNF CCRL2 CDC16 CDC20 CDC20B CDC23 CDC26 CDC27 CDC34 CDC40 CDCA3 CFAP251 CHAF1B CHD3 CHD4 CHD5 CHFR CIAO1 CISH CNOT4 COMMD3-BMI1 COP1 COPA COPB2 CORO1A CORO1B CORO1C CORO2A CORO2B CORO6 CORO7 CORO7-PAM16 CPNE1 CPSF1 CRBN CREBBP CUL1 CUL2 CUL3 CUL4A CUL4B CUL5 CUL7 CUL9 DAW1 DCAF10 DCAF11 DCAF12 DCAF12L1 DCAF12L2 DCAF13 DCAF15 DCAF16 DCAF17 DCAF4 DCAF4L2 DCAF5 DCAF6 DCAF7 DCAF8 DCAF8L1 DCAF8L2 DCUN1D1 DCUN1D2 DCUN1D3 DCUN1D5 DDB1 DDB2 DENND3 DIDO1 DMWD DMXL1 DMXL2 DNAAF10 DNAI1 DNAI2 DNAI3 DNAI4 DPF1 DPF2 DPF3 DPH7 DTL DTX1 DTX2 DTX3 DTX3L DTX4 DYNC1I1 DYNC1I2 DYNC2I1 DYNC2I2 DZIP3 E4F1 ECT2L EED EFCAB8 EIF3I EIPR1 ELOA ELOB ELOC ELP2 EML1 EML2 EML3 EML4 EML5 EML6 ENC1 EP300 ERCC8 FAM53C FANCL FBH1 FBXL12 FBXL13 FBXL14 FBXL15 FBXL16 FBXL17 FBXL18 FBXL19 FBXL2 FBXL20 FBXL3 FBXL4 FBXL5 FBXL6 FBXL7 FBXL8 FBXO10 FBXO11 FBXO15 FBXO16 FBXO17 FBXO2 FBXO21 FBXO22 FBXO24 FBXO25 FBXO27 FBXO28 FBXO3 FBXO30 FBXO31 FBXO32 FBXO33 FBXO34 FBXO36 FBXO38 FBXO4 FBXO40 FBXO41 FBXO42 FBXO44 FBXO45 FBXO46 FBXO48 FBXO5 FBXO6 FBXO7 FBXO8 FBXO9 FBXW10B FBXW11 FBXW2 FBXW4 FBXW5 FBXW7 FBXW8 FBXW9 FEM1B FEM1C FUS FYCO1 FZR1 G2E3 GAN GEMIN5 GMCL1 GNB1 GNB1L GNB2 GNB3 GNB4 GNB5 GPR75-ASB3 GRWD1 GTF2H2C GTF3C1 GTF3C2 GZF1 HACE1 HDAC4 HECTD1 HECTD2 HECTD3 HECTD4 HECW1 HECW2 HERC1 HERC3 HERC4 HERC5 HERC6 HIC1 HIC2 HIRA HLTF HOXB4 HUWE1 IBTK IFT122 IFT172 IFT80 ING2 ING3 ING4 ING5 INTS12 IRF2BP1 IRF2BPL ITCH IVNS1ABP KAT2B KAT6A KATNB1 KBTBD11 KBTBD12 KBTBD13 KBTBD2 KBTBD3 KBTBD4 KBTBD6 KBTBD7 KBTBD8 KCMF1 KCNA1 KCNA10 KCNA2 KCNA3 KCNA4 KCNA5 KCNA6 KCNA7 KCNB1 KCNB2 KCNC1 KCNC2 KCNC3 KCNC4 KCND1 KCND2 KCND3 KCNG1 KCNG3 KCNRG KCNS1 KCNS2 KCNS3 KCNV1 KCTD1 KCTD10 KCTD11 KCTD12 KCTD13 KCTD14 KCTD15 KCTD16 KCTD17 KCTD2 KCTD20 KCTD21 KCTD3 KCTD4 KCTD5 KCTD6 KCTD7 KCTD8 KCTD9 KDM2A KDM2B KDM5A KDM5B KDM5C KDM5D KEAP1 KIF21A KIF21B KLHL1 KLHL10 KLHL11 KLHL12 KLHL13 KLHL14 KLHL15 KLHL17 KLHL18 KLHL2 KLHL20 KLHL21 KLHL22 KLHL23 KLHL24 KLHL25 KLHL26 KLHL27 KLHL28 KLHL29 KLHL3 KLHL30 KLHL31 KLHL32 KLHL33 KLHL34 KLHL35 KLHL36 KLHL38 KLHL4 KLHL40 KLHL41 KLHL42 KLHL5 KLHL6 KLHL7 KLHL8 KLHL9 KMT2A KMT2B KMT2C KMT2D LDB2 LGALS3BP LLGL1 LLGL2 LNX1 LONRF1 LONRF2 LONRF3 LRR1 LRRC41 LRSAM1 LRWD1 LTN1 LYST LZTR1 MALT1 MAP3K1 MAPKBP1 MARCHF1 MARCHF10 MARCHF11 MARCHF2 MARCHF3 MARCHF4 MARCHF5 MARCHF6 MARCHF7 MARCHF8 MARCHF9 MDM2 MDM4 MED16 MED8 MGRN1 MIB1 MIB2 MID1 MID2 MIOS MKRN1 MLST8 MNAT1 MSL2 MTF2 MUL1 MYCBP2 MYLIP MYNN NACC1 NACC2 NAE1 NBEA NBEAL1 NBEAL2 NEDD1 NEDD4 NEDD4L NEURL1B NEURL2 NFX1 NHLRC1 NLE1 NOL10 NOSIP NSD1 NSD2 NSD3 NSMAF NSMCE1 NSMCE2 NUP37 NUP43 NUP62 NWD1 ODAD2 OSTM1 OTUD7A OTUD7B PAAF1 PAFAH1B1 PAK1IP1 PATZ1 PCGF1 PCGF2 PDLIM2 PDZRN3 PDZRN4 PEDS1-UBE2V1 PELI1 PELI2 PELI3 PEX10 PEX12 PEX2 PEX7 PHF1 PHF10 PHF14 PHF2 PHF21A PHF8 PHIP PHRF1 PIAS1 PIAS2 PIAS3 PIAS4 PIK3R4 PJA1 PJA2 PLRG1 PML POC1A POC1B PPARA PPARG PPIL2 PPP2R2A PPP2R2B PPP2R2C PPP2R2D PPWD1 PREB PRKN PRPF19 PRPF4 PWP1 PWP2 RAB40A RAB40AL RAB40B RAB40C RABGEF1 RAD18 RAE1 RAG1 RANBP2 RASD2 RBBP4 RBBP5 RBBP6 RBBP7 RBCK1 RBX1 RC3H1 RC3H2 RCBTB1 RCBTB2 RCHY1 RFFL RFPL4A RFPL4B RFWD3 RHOBTB1 RHOBTB2 RHOBTB3 RICTOR RING1 RLIM RMND5A RNF10 RNF103 RNF11 RNF111 RNF113A RNF113B RNF114 RNF115 RNF121 RNF122 RNF123 RNF125 RNF126 RNF128 RNF13 RNF130 RNF133 RNF135 RNF138 RNF139 RNF14 RNF141 RNF144A RNF144B RNF145 RNF146 RNF148 RNF149 RNF150 RNF151 RNF152 RNF157 RNF167 RNF170 RNF175 RNF180 RNF181 RNF182 RNF185 RNF186 RNF187 RNF19A RNF19B RNF2 RNF20 RNF208 RNF212 RNF213 RNF215 RNF216 RNF217 RNF220 RNF222 RNF223 RNF24 RNF25 RNF26 RNF31 RNF32 RNF34 RNF38 RNF39 RNF4 RNF40 RNF41 RNF43 RNF44 RNF5 RNF6 RNF7 RNF8 RNFT1 RNFT2 RPTOR RRP9 RSPRY1 RWDD3 SAE1 SART1 SCAF11 SCAP SEC13 SEC31A SEC31B SEH1L SETMAR SF3B3 SH3RF1 SH3RF2 SH3RF3 SHKBP1 SHPRH SIAH1 SIAH2 SKIC8 SKP1 SKP2 SLX4 SMU1 SMURF1 SMURF2 SNRNP40 SOCS1 SOCS2 SOCS3 SOCS4 SOCS5 SOCS6 SOCS7 SPAG16 SPOP SPOPL SPSB1 SPSB2 SPSB3 SPSB4 SRM SSR3 STC1 STRAP STRN STRN3 STRN4 STUB1 STXBP5 STXBP5L SYVN1 TAF3 TAF5L TBC1D31 TBL1X TBL1XR1 TBL1Y TBL2 TBL3 TEP1 THOC3 THOC6 TLE1 TLE2 TLE3 TLE4 TLE6 TMEM129 TMEM183A TMF1 TNFAIP1 TNFAIP3 TOPORS TRAF2 TRAF3 TRAF3IP2 TRAF4 TRAF5 TRAF6 TRAF7 TRAIP TRIM10 TRIM11 TRIM13 TRIM15 TRIM16 TRIM17 TRIM2 TRIM21 TRIM22 TRIM23 TRIM24 TRIM25 TRIM26 TRIM27 TRIM28 TRIM3 TRIM31 TRIM32 TRIM33 TRIM35 TRIM36 TRIM37 TRIM38 TRIM39 TRIM4 TRIM40 TRIM41 TRIM43 TRIM45 TRIM46 TRIM47 TRIM5 TRIM50 TRIM51 TRIM52 TRIM54 TRIM55 TRIM56 TRIM58 TRIM59 TRIM6 TRIM6-TRIM34 TRIM60 TRIM61 TRIM62 TRIM63 TRIM65 TRIM66 TRIM68 TRIM69 TRIM7 TRIM71 TRIM72 TRIM73 TRIM74 TRIM8 TRIM9 TRIML1 TRIP12 TRPC4AP TSG101 TTC3 TULP4 UBA1 UBA2 UBA3 UBA5 UBA6 UBA7 UBE2A UBE2B UBE2C UBE2D1 UBE2D2 UBE2D3 UBE2D4 UBE2E1 UBE2E2 UBE2E3 UBE2F UBE2G1 UBE2G2 UBE2H UBE2I UBE2J1 UBE2J2 UBE2L3 UBE2L6 UBE2M UBE2N UBE2NL UBE2O UBE2Q1 UBE2Q2 UBE2R2 UBE2S UBE2T UBE2U UBE2V1 UBE2V2 UBE2W UBE2Z UBE3A UBE3B UBE3C UBE3D UBE4A UBE4B UBOX5 UBR1 UBR2 UBR4 UBR5 UCHL1 UFC1 UFL1 UHRF1 UHRF2 UPF1 UTP15 UTP18 VHL VPS18 VPS41 WDFY1 WDFY2 WDFY3 WDFY4 WDHD1 WDR1 WDR11 WDR12 WDR13 WDR17 WDR18 WDR20 WDR24 WDR25 WDR26 WDR27 WDR3 WDR31 WDR33 WDR36 WDR37 WDR38 WDR4 WDR41 WDR43 WDR44 WDR45 WDR45B WDR47 WDR49 WDR5 WDR53 WDR54 WDR55 WDR59 WDR5B WDR6 WDR62 WDR64 WDR7 WDR70 WDR72 WDR74 WDR75 WDR76 WDR77 WDR81 WDR82 WDR83 WDR86 WDR87 WDR88 WDR89 WDR90 WDR91 WDSUB1 WDTC1 WIPI2 WRAP53 WRAP73 WSB1 WSB2 WWP1 WWP2 XIAP ZBTB1 ZBTB10 ZBTB11 ZBTB14 ZBTB16 ZBTB17 ZBTB18 ZBTB2 ZBTB20 ZBTB21 ZBTB22 ZBTB24 ZBTB25 ZBTB26 ZBTB3 ZBTB32 ZBTB33 ZBTB34 ZBTB35 ZBTB37 ZBTB38 ZBTB39 ZBTB4 ZBTB40 ZBTB41 ZBTB42 ZBTB43 ZBTB44 ZBTB45 ZBTB46 ZBTB47 ZBTB48 ZBTB49 ZBTB5 ZBTB6 ZBTB7A ZBTB7B ZBTB7C ZBTB8A ZBTB8B ZBTB9 ZC3HC1 ZFAND3 ZFAND4 ZFAND5 ZFAND6 ZFP91 ZMIZ1 ZMIZ2 ZNF106 ZNRF1 ZNRF2 ZNRF3 ZNRF4 ZSWIM2

Column: pbio.3002550.s013.xlsx-Fig_4A-Unnamed_0
Genes (6): CUL4B DCAF11 DDB1 NAE1 RBX1 UBA3
